Paper: PMC7590424
Gene lists read by software from the paper's tables and supplementary files (Rummagene). Names were converted to human gene symbols, whatever the organism studied; row order is not kept.

Column: ol-20-06-12226.nxml--Gene_Symbol
Caption: invasive cells than in non-invasive cells in both lung adenocarcinoma and MPM (Fig. 3B; **Table I**)  cDNA microarray resultsBEX1PLAC8BNC1LY6KDLC1ICAM1HOXA9HIST1H1BTRIM58ZNF542P
Genes (9): HOXA9, PLAC8, DLC1, LY6K, BEX1, H1-5, ICAM1, BNC1, TRIM58
